Paper: PMC6639410
Gene lists read by software from the paper's tables and supplementary files (Rummagene). Names were converted to human gene symbols, whatever the organism studied; row order is not kept.

Column: main.nxml--Mutated_human_gene
Caption: review both mice and zebrafish models of human skeletal diseases generated by CRISPR/Cas9 system (**Table 1**)  The contribution of CRISPR and zebrafish/mice/rat model to skeletal diseasesMAPK7NOTCH3ATP6V1HTAPT1BRIL (IFITM5)SOX9
Genes (5): ATP6V1H MAPK7 NOTCH3 SOX9 TAPT1
